Gene lists read by software from the paper's tables and supplementary files (Rummagene). Names were converted to human gene symbols, whatever the organism studied; row order is not kept.

Genes (15): DNM2, DYNC1H1, FGD4, FIG4, GJB1, HSPB1, KIF1B, MFN2, MTMR2, NDRG1, PMP22, RAB7A, SBF1, SBF2, SH3TC2
Column: fnmol-14-695294.nxml--Type
Caption: CMT subtypes discussed in this review and their corresponding trafficking phenotypes are summarized in **Table 1**  An overview of the CMT mutations involved in intracellular trafficking discussed in this review, including their relevant phenotypesPMP22LITAFGJB1KIF1BMFN2RAB7AGARS1NEFLHSPB1DYNC1H1LRSAM1DNM2MTMR2MTMR13MTMR5SH3TC2NDRG1FGD4FIG4

Paper: PMC8415527
